Paper: PMC10999702 (part 2 of 2)
Source: Rummagene, which extracts columns of genes from supplementary tables. Genes are given as human symbols even where the study used another organism, and not in the table's order.

Column: mmc5.xls-4quadrant_Type3-Symbol
Genes (1351): CUL3, FBXO7, USP6NL, EIF2AK2, QRICH1, MRPL9, PER2, MSANTD2, TTLL12, STK3, GET1, RFXAP, ZBTB14, CCDC117, MIMS1, GNB1L, WDR35, QDPR, SLC25A24, ACTR3, GREB1L, ACOT8, SOCS6, HIKESHI, CYB5B, LPAR6, ZFC3H1, VPS33B, APAF1, GRID1, CD151, CPAP, SURF4, ATP1B3, DARS2, EFL1, SRSF5, SNRK, C19orf12, POFUT3, MINDY2, TGFBR3, PALM, PCYOX1, STX12, ARHGEF3, ATP2B1, RASA2, APLF, UPF1, EIF1AX, TATDN3, CHCHD3, SUN2, MARCHF7, PLCG1, GCN1, AKR1B1, MTMR10, PCMTD2, NSA2, TRAPPC2, RPRD1B, SNAP29, CALM2, PIP4K2A, PRPF19, BLTP1, KPNA3, ADNP2, VCPIP1, ATPAF1, SIKE1, RAB27A, NFIL3, SKIL, HK3, CYRIA, SIPA1L1, CTSK, TMPRSS12, RIC8B, SNX19, CHST10, CTSO, HIPK3, CNDP2, TCF12, FEZ1, DIXDC1, UGGT1, POFUT2, GAREM1, LIFR, TCEA2, ZBTB41, TULP3, BAP1, PEPD, PAFAH1B1, MBIP, LDAH, MAP2K5, COQ10B, CDH13, ALAD, SKIC8, FKBP8, CMTM7, RBM3, MIF4GD, RPS6KA1, APPBP2, BCL6, RPL7, HNRNPLL, PTEN, GORAB, TPGS1, FRRS1, IFNAR2, BMS1, TUBGCP3, MED17, DNAJC2, HCCS, NDUFS5, MCM8, AHCTF1, TJAP1, PABIR1, RPS6, DNAJC10, MT-ND4L, C10orf90, ALG5, SASH1, NUDT9, PITPNM2, DSTN, BIRC6, IKZF5, TRA2A, SH3GL3, CTNNA1, STAG3, SERF1A, TSSC4, CDCA2, CNOT7, EDNRA, SLC30A5, GBP2, UBR7, UNG, BBOF1, SLC38A7, IARS1, CCN5, ADD3, OCIAD1, APP, RALGAPA1, RAP1GDS1, TUBGCP6, SRSF6, PER3, DDX3X, EIF4G2, DCTD, RAD21, PAN2, TDP2, MGA, COMMD7, AQP11, ACVR1, ZMAT2, WDSUB1, GNB4, EIF3M, ZCCHC10, ZMAT3, LCA5, SESN1, ATP5MJ, ITM2B, BLOC1S5, MKKS, RARG, SPR, SNX25, INO80, NEK7, TAB1, GYG1, SGO2, RPLP1, ARFIP1, UBA1, THNSL1, RSPH14, LAP3, INVS, TMEM120A, QTMAN, ASRGL1, UBE2QL1, VPS45, RIOK3, HMGB1, MIS18BP1, PHTF1, WBP4, MGST3, CLSTN2, DNAJA1, LPXN, RECK, PRMT3, RPS2, WASHC1, ZBTB10, KIF13A, CHD7, TARS2, GTF2F2, IFFO1, BNIP2, AGO1, TCAIM, DYRK3, P2RX5, EPHA5, NT5DC4, KANK4, INTS14, SOS2, AKTIP, FOXO6, PDCD11, SCAMP4, EIF5, MCFD2, HSCB, SLC35C1, ACSF2, GGA2, SYCP3, MASTL, MARCO, RAB11B, VIM, VAV3, B3GALNT2, XPA, TFAM, MIX23, TAF5, TMEM67, SPG21, SRSF11, TRMT6, FAM161A, ARPC5, LONRF2, CROT, TOMM5, DHRS4, CORO7, SRPX, PEX5, PLXDC1, PDIA4, ATP8A1, STK11IP, COX4I1, ELOVL6, RAB12, LRRC8A, RTKN, SECISBP2, SHLD2, FXYD6, TMEFF2, CBX2, FZD3, LAPTM5, UBE2I, SH3BGRL, EPS15, CERCAM, INTS13, CNNM1, GPR146, CLTCL1, PTPRC, DYRK1A, CEP63, ASCC2, HOXA6, GUCY1B1, ACTL6A, ERG28, UBE2V1, PKD2, RCOR1, RCBTB1, SLITRK2, NELFCD, UBE2D1, ADPGK, ARGLU1, GPR137B, DYNC1LI1, KIAA0825, NMI, ASAH1, OTULIN, NFYA, NSF, HMGN1, KMT2E, SLC4A1AP, SEPSECS, RAE1, POLG, CD276, CCDC174, NIBAN1, DAPK1, DPCD, DDHD2, TMEM121, WAPL, KCTD2, KCNK5, HNRNPDL, PSMA2, UBE2E2, ALKBH1, MIS18A, CDKN1A, DDX5, TMPO, SLC35H1, XPO4, SLC25A36, VTA1, VBP1, TECR, USP7, SCRN2, REEP2, MYO6, AKR1B10, CETN2, MT-ND6, H2AZ2, SAMM50, CD44, AFTPH, CSE1L, ANAPC5, SKP1, PLEKHH2, SENP6, SMIM18, GSTA2, KCTD21, RRM2, SYS1, PIGL, SCYL2, SAYSD1, STAU1, B3GALNT1, SYNJ1, DNM1L, CABIN1, TARS3, PBX3, GPR107, SLC41A2, LCMT1, PAAF1, DUSP11, BUB3, ZGPAT, ELK3, E2F6, NUSAP1, PCNX1, KDM3A, SIRT3, BRCA1, YDJC, NDOR1, CPNE8, SLC46A1, TGFB1I1, WASHC3, TTC3, PACS2, TGFBR1, STX7, RBM39, SEC14L1, MED26, REEP3, IQGAP2, SNX32, UBE4A, NSUN2, HEXB, TRIO, ORMDL1, USP34, PHOSPHO2, CCNL1, OAZ2, SACS, CCNL2, GLRX3, IRX1, ANKRD46, AKAP11, FZD4, NLRP3, DHCR24, HNRNPUL1, HPD, RIDA, ZEB1, ZBTB38, TANGO2, TLCD2, HNRNPA3, FPGS, DST, UVSSA, DDX17, POLR1A, ARL6IP5, PTCD3, KIFAP3, SAP30BP, CCDC6, VPS53, RALB, ACKR3, TP53BP1, RALGPS1, FRMD4A, COPB2, ADAM17, R3HDM4, BMP3, DIPK2A, PTPRN, SUGP1, ZSWIM3, INPP5A, MED21, RPS6KL1, TWSG1, DUT, ADCY6, COMMD6, ACO1, VCAN, DBT, CNPY3, ZNF518B, TMED5, BECN1, NFATC3, RAB2A, KLHL20, MOCS2, FAM204A, WRN, DPP8, MANBAL, PLAA, DCAF6, TMF1, RPL17, MAPRE2, ZNF644, ZBED4, CCNG1, DSCC1, NME3, ARMC10, TNFRSF11B, PPP3CA, MRPL19, KLF2, MT-CO2, ZNF592, C5orf24, CLTC, PBXIP1, LYPLA2, SNAPC4, TRIB1, PITHD1, UBE3A, HECTD1, ITPK1, POMK, MAFA, USF3, STAT3, OAZ1, SF3B6, PUDP, BCL7B, UQCC1, LIMS1, SLC25A17, UBE2G2, PHF13, MGAT4A, ZFHX3, LSS, ITGA8, CDK10, GNB1, GP1BB, DNAJB14, GID8, GNG10, PHKB, VPS13D, SDF4, CDKN1B, CASD1, ANKH, KLF6, LRRC8D, ESCO2, CD164, MTPAP, ING4, USP24, CAVIN1, FAM161B, HSPA12A, KNTC1, C6orf62, TBC1D15, SRSF4, CDH5, SLMAP, MT-ND3, EIF6, TMBIM6, MAGT1, CCNG2, HMG20A, TRAPPC2L, CIB4, DECR2, FAM135A, HYCC1, ST3GAL5, HUWE1, VIRMA, HOXA5, F2RL1, EXO1, FBXW2, PEDS1, KCNS2, RAB35, ANKDD1A, KPNA5, HAUS8, PDP1, FANCM, ZC3H12B, CSTF3, TADA2A, ARIH1, TOPORS, SLCO3A1, PRKCSH, TMEM245, RAB7A, AHCY, GEN1, CALM1, PI4KA, DCUN1D4, RAP1B, FZD6, USPL1, AIDA, ENPP4, ZNF512B, PHIP, KLHL11, RAB8A, EBAG9, TPM2, ASPM, PPP1R3B, ITPRID2, ARHGDIA, REXO2, TCF7, PRMT9, BORCS7, SLC25A5, SCFD1, UBL3, BTD, PJA2, EGLN1, PARD3, DYNLRB1, WBP1, PPP2R3C, FAM177A1, ZNF646, IKBKB, SPAG1, KBTBD4, ITM2A, ZNF318, RANBP1, MIB2, PLCD1, TTK, TLE3, AKT1, TIMM44, DNAJC8, KLF13, NUDCD2, TRPM7, PRRC2B, CIBAR1, TAFA5, CAV1, ACY1, BPGM, MORN4, KDM5B, WLS, LGALS8, MAP3K14, HPRT1, SEL1L, PIAS1, BRAT1, ARMC1, ACTA1, MYO1B, ASH1L, ALMS1, GFM2, CAPN1, MAP3K9, REEP5, SKP2, FBXW7, GINS1, GABPA, MYO18A, IPPK, IQGAP3, FBXL5, YBX1, ANO10, PGLS, ESYT1, GPR176, PRPF6, PIGM, XRCC4, KMT2C, HOXA11, RBM45, EXOC5, PANK3, CSGALNACT2, PDPK1, TEKT1, LRRFIP2, NADK2, TRIM59, BIN1, GLB1, PRKAR1B, COMMD9, AAMDC, INPP5F, ARHGEF11, ANP32E, NXPE3, PECR, CIAO2B, MEMO1, SEC24B, NCBP2, USP53, CALCOCO2, COPS7A, ACACA, SCP2, VPS8, JAGN1, TMEM14C, TCTN2, MTPN, CIB2, CSRNP1, TMEM38B, ATP13A3, ATG5, SF3A2, FAM8A1, CAPN2, AP4B1, RAB11A, TASOR, CERT1, TOMM22, STMP1, IMPA1, MXRA8, DPAGT1, LGR4, PINX1, RPS6KA5, F2RL2, ZYG11A, S100A4, CNIH3, MGAT5, ARAP2, CDCA7, CCNF, DDX47, RPS24, TMX4, ID3, NR1D2, ASB3, CRIPT, RICTOR, MTMR9, TXNRD3, FAM89A, LRRC8B, WDCP, PIGB, COPS9, ADGRL2, TPGS2, SPG11, BCCIP, FCHO1, ATG10, ERBB2, TMSB15B, SYT13, MDFIC, SPOCK2, TMEM68, DENND1A, NLRP1, CCT5, CBX3, HPSE2, NAP1L4, TBK1, NPAS3, MRPL37, HOXB4, RBM12B, RASGRP1, TMEM184C, ERMARD, UFSP2, HACD3, TPRG1L, ANK2, CIAO3, KLC4, CDC27, CGRRF1, BRMS1L, TGFBR2, RHOA, VDR, TRPC4AP, TXNDC9, RNF213, RRAGC, OXCT1, FAN1, ABTB1, VPS29, SLC12A7, RAD51, ANLN, MT-CO1, MCM6, HEBP1, PCF11, CPPED1, FHIP1B, MYH10, TADA2B, FAM149A, TMEM144, CISD1, MTMR2, DENND2A, FADS2, PDLIM5, RTF2, TRMT1L, NAPEPLD, CLSTN1, NAPG, UBE2D2, FYTTD1, PCNA, LYRM1, FMN2, LACTB2, CCDC186, HSF5, RAD9A, UQCRB, CCT4, YAP1, TRAK1, PCBD1, HSPE1, MCUB, DHX58, CHRNA1, PHPT1, ATAD2B, DTL, FAM234A, PARD3B, MED9, PSEN1, EP400, GIPC3, ZNF770, TNFRSF11A, COL6A1, MAPKBP1, NOVA1, SNX7, CENPX, FKBP4, UBL5, NBR1, ANTXRL, ACADSB, NECAB3, BAHD1, RNF114, LYPLA1, ELOVL5, TOR1AIP1, SGK1, ELAVL1, FBXO34, TEX10, CST3, HNRNPH3, SACM1L, ITGB3BP, STARD3NL, LAMP1, MAPDA, IRS4, ARMC7, YPEL5, SMPD4, PSMD12, KLHL9, EEF1AKMT1, CYP2U1, VMA21, GFER, PPP1R2, CYBC1, TBC1D8, GHITM, RCAN3, NGLY1, PPTC7, CHD2, KNOP1, SORT1, WDR90, LNPEP, KLHL15, UBR2, PSMC6, SLC26A5, NAIF1, COG5, CHLSN, ACAD11, ZZZ3, NUDC, GPATCH11, SNX9, ATP6V0E1, IDH1, COPG2, ITGAV, ZBTB33, ZDHHC8, SERINC3, EIF3L, SNX17, WDR47, ARL6IP4, SEC62, CD63, HMOX2, CLEC2D, TTLL11, PPIC, GSTCD, MAP3K13, RTKN2, ZC3H11B, RAB3GAP2, SUMF2, RASGEF1B, TMX3, AKAP17A, CHD9, ARHGAP12, ARL6IP1, ATP6V1B2, MAGI3, ACOT9, RCN2, SCARB2, UFM1, MORC2, HOXA9, SMARCC2, MICOS10, HSBP1, ANKRD29, CHM, RNASEH1, CEP250, GNAQ, SYAP1, SLC40A1, PSMD1, CDH11, SPATA7, SAMTOR, YBEY, RPL10A, RPS15, TANK, RANBP3L, PFDN1, CCDC134, LRR1, HDAC1, WWP2, FEM1C, C1GALT1, IFT46, ZC2HC1A, GATD3, CAMTA1, NDRG3, GXYLT1, RAB9A, RUBCN, HIF1AN, CAVIN2, ZBTB49, NT5C1A, HMGB3, GARRE1, RAB15, MSN, GNPDA2, KIF5C, MYL12A, CYB5R5, USP15, SAP18, HAGH, BARD1, HENMT1, NEDD1, DCAF5, BCAP29, LMNB1, CPNE1, GRK2, BCAP31, YTHDC1, IFNAR1, EIF4ENIF1, MED22, SCAF11, MSH2, PPP4R2, GEMIN5, WDR4, LEPROT, CARMIL1, FAM174C, DCUN1D1, MBTPS1, CRPPA, TGM2, PDCD2, HIVEP1, TBC1D23, FOXM1, MOSPD2, DBR1, SLC12A2, ETFDH, FUNDC1, SLK, ZBED1, PRPF38A, ELOC, HACD2, INO80C, RILPL2, RBM12, METTL14, RGS9BP, DNAJB9, DHX8, YTHDF1, POLR2B, RAB33B, TTF1, GSKIP, SETD3, NOD1, RAB39B, ALDH5A1, YPEL2, COLEC12, MAPRE1, C17orf58, RPL14, LIMK2, RAB4A, REPS1, STK10, NAA20, APRT, DYNLL2, PLRG1, RYK, VSTM4, ATM, TIMMDC1, HSF2BP, CDH2, INTS9, CTSZ, MAP3K4, KLHDC1, WNT9A, TMEM169, MZT1, LCLAT1, XBP1, WDR6, PUM3, UBE2B, CNOT9, ATP10A, DEGS1, RPL35, CAPZA2, CPNE3, PGRMC1, FAXDC2, ITGB1BP1, FHL3, PIK3C3, PRMT8, MINDY1, MEIS2, NRXN2, AEBP2, FUBP3, MTCH1, EIF4A2, FGL1, QSER1, SLC37A2, COX6C, PLA2G15, UFL1, CD80, EIF2S1, ARHGDIG, CBR3, NDUFA9, AK4, TM9SF3, FMC1, PFKFB2, PLEKHA1, TMEM50B, CANX, TNPO1, MCUR1, HSPA4, POLR3A, MSL2, ANXA5, PSMC2, TTPAL, UBTF, MANEA, MCM2, SCPEP1, CYRIB, CHRNA6, SCAF4, MTRF1, DSTYK, RAD54B, ZCCHC8, ARHGEF17, EEF1B2, TMEM130, GLI2, AP1S2, MBNL3, OGA, MPC1L, TMEM97, RHOT1, CENPQ, SHISA2, ZFHX4, ABCA5, MFAP3, TARBP1, MYL12B, RPL7A, N4BP2, YTHDC2, AP2M1, ZC3H11D, KMT2A, DEK, BCL2L1, RRAGD, DENND10, ZNF598, RAB18, PLS3, GSN, CFAP210, SETX, JTB, ZNF777, ABCA2, SLC25A6, PWWP3B, TRA2B, NDUFB9, SHPRH, CPXM1, HDDC3, MRPS7, RPF2, SGPP1, CLK2, LRP1, ATF7IP, SZT2, STMN1, PTPDC1, MBD3, SPCS2, HPCAL1, RWDD2B, CEP85L, CCAR1, TMEM185A, FSD1, HOXA3, ITCH, ANO5, FAP, ARPC5L, TARS1, AKAP8L, TBCD, ZNF821, SPPL2C, MRPS26, MED1, AHR, ABHD13, ARFGEF1, CLPTM1L, CASP1, CDC42SE2, ELMO2, MRPL53, CDON, WDR76, COASY, NFYC, ZBTB6, PDE5A, EMSY, XPNPEP3, ZNF827, MFSD11, RIMKLB, PPHLN1, TRIM45, ACOT11, YAE1, DVL1, ZMYND8, TRAF3IP3, DBF4, FASN, TERF2, PLA2G10, UBE2E1, ATP5PO, ZNF711, TEDC1, ARHGAP20, ANXA4, POLA1, C1orf198, CYB5A, MAT2B, MGST1, PCYT2, MSMO1, DEXI, EIF2B2, TMEM132B, DUSP23, CYLD, WTAP, ZFAND6, SEC31B, HSP90AA1, HAUS6, KIAA1143, HNRNPR, MORC4, LENG8, ALG1, INSIG2, MAF1, DCP2, SUGT1, CHAF1A, CTSV, PARD6B, ADAMTS9, RPL9, IK, WBP1L, MAFG, PDZD7, BLOC1S2, PARN, CD99, EFEMP1, RBM18, FUBP1, CEP192, CDCA4, NCKAP1, CHST12, ZNF638, MACROH2A2, IVNS1ABP, TSN, MT-CO3, HBS1L, GSPT2, NKTR, RNASEH2A, PTPA, COXFA4, DLG5, LPAR1, TACC3, CAND1, ADGRA3, RPS27L, RIC8A, CNOT2, ZBTB5, VPS35L, LRPPRC, ELF1, PSMG2, XRCC2, ASB5, KHDRBS2, NPRL2, NARS1, SLC17A5, ANXA11, DDX59, MRS2, CLN5, RELL1, ZMYND10, AHNAK2, TSC2, RAB9B, WWC1, PDGFRL, RPS3, CMC1, TXN, VAPA, DGKD, EVL, SCO1, MCMBP, CASP2

Column: mmc5.xls-4quadrant_Type4-Symbol
Genes (1908): RPL35, GOLGA3, SEMA3C, GPR155, ECI1, DENND2C, SCAF4, SCP2, LIPA, FKBP1A, TMX4, ZBTB2, YWHAQ, FKBP4, TAF4, GOLGA7, ZZZ3, CPSF2, RAB11B, PDCD11, BRF1, SNAP47, ENY2, TRMT13, CDKN1A, TMEM184C, VPS53, TMEM87A, ATG10, LNX2, BMP2, SYNJ1, RAB39B, ASB9, TBC1D1, SUDS3, TRAPPC2, PPWD1, MRPS6, OLFML1, PARK7, TGFBR1, CCDC66, SUCLG1, RGS7, YAP1, PTGES2, GRK6, GORAB, ZNF521, GNAQ, DPYD, ABRAXAS2, BAZ1A, GNG5, ZBTB10, OTUD4, RSU1, MARCHF7, SYAP1, PDP2, TYW2, NOC4L, ARHGEF17, CD320, OAZ2, KCMF1, FNDC3A, KIF23, ACO2, RSRC2, CLN8, SASS6, TIAL1, USP33, LRRC39, ZNF827, SLC16A2, EIPR1, COP1, PJA2, MTRF1L, WWTR1, KAT14, EDNRA, RPS2, DDX42, PSMG2, FAM193A, CCT5, PLS3, MRPL32, ANKRD12, LAMP2, MMS22L, SMIM8, UBXN2A, GRK4, ELOVL1, UBE2V2, USP6NL, CARD11, PHF21A, GLA, TRIM13, NUP188, ERI2, USP37, CALCA, THNSL1, ATAD5, JUP, ZNF518A, MTPAP, ZNF839, SLC16A10, HOOK2, PPP1R26, COMT, CORO2B, TM2D1, ERC1, TWIST1, PIGB, EP300, LRRC8D, PABPC1, MSMO1, ENTPD1, CLK4, BRWD1, CHD7, EN1, ADD3, MEIS1, CLTA, CDC73, CRYZL1, MIMS1, MMAA, LRP1, SMCHD1, SPTBN1, ANXA4, POLE4, PUS7L, NISCH, OPHN1, SLC35F4, TGFBRAP1, SSBP3, CCND3, NDUFA1, ANKRA2, IREB2, TAFA5, ZMAT2, NMRAL1, RPS20, URB2, NCOA2, PRRX2, CREBL2, MADD, FZD6, EEF1B2, MYDGF, MED30, CCDC134, FITM2, ARAP2, GIGYF2, STX7, XBP1, ESYT2, RMI1, ZDHHC3, CANX, DNAJC21, MATR3, TTC33, KLHL27, ACTR10, TTLL11, TRPC4AP, KMT2E, RAP1B, HIPK3, RBM3, RAE1, DDAH1, KBTBD2, PLEK2, IRF2BPL, TNFAIP6, PGRMC2, PXDN, ELK3, ITGAV, BTBD7, EIF2AK1, ARMC1, GART, MYL12A, EPDR1, LMBR1, FKTN, NCKIPSD, SLC2A12, DZANK1, WWOX, RGL1, E2F6, ARFGAP3, ARID1B, CSPP1, ORC4, HAUS6, SMU1, SLCO5A1, NBR1, CYB5A, WFS1, FAM204A, LYN, TMEM231, INTS6L, TIMM22, TTPAL, ZBTB21, LRRN4, ST6GALNAC6, PYROXD1, LGMN, ERG, SETD3, NTAQ1, SLC38A1, MRM2, OGT, IRAK2, SCAF8, RAB8B, BTBD6, TMEM255A, SNRPD3, TPD52L2, YWHAB, KLF13, NECTIN3, RNF168, MOCS1, TRIM7, RAB9B, ROCK1, SENP6, UGT2A1, ZNF451, USP1, HLCS, FANCB, TMBIM4, USP9X, DENND1B, PDZD8, PSAP, IRAG1, STX2, KIF3B, TWSG1, NUDT19, RB1CC1, SMARCB1, PPP4R1, PLPP3, MBTPS1, CLSTN1, IL6ST, HERC2, MERTK, MSL3, ADNP, NAB1, SNX32, TM9SF3, CPLANE1, KAT6B, DPH6, RBM12, DAPK1, MAP7, ALDH7A1, MAP2K4, UBE2B, CLN5, RBM38, GOLM2, GBP1, ZFAND1, SDF4, IQCE, TMEM70, ZNF706, SOS1, COPS5, TMEM131, EVC2, LRRC8B, VPS13B, CPNE8, PRMT3, CHLSN, MYLK3, NFAT5, HOXA3, ADM, UBE2Q1, PGAP2, TRPC1, DHX15, PLPBP, NELFCD, KIF15, MT-CYB, THYN1, IBTK, SNX14, PARD6G, ATP2C1, KBTBD4, MBNL3, SYS1, RBM33, PIP4K2A, DCAF10, SORT1, LDAH, OXCT1, WDR75, SFR1, TPCN1, E2F8, ZBTB33, KATNBL1, SCFD1, TMEM178B, MFAP3, ARHGAP12, NCBP3, FAM107B, CP, EPN3, FBXL7, SVEP1, TMEM138, ADD1, NDC80, ID3, ADSS1, RRM2B, TNFSF10, PLK2, IFNAR1, TNFRSF1A, NOS2, ACAT2, TMEM181, PHPT1, SNW1, ACVR1, GLYR1, GORASP1, AFTPH, CEP78, ALDH9A1, BRD1, CENPX, RIC8B, JADE3, UQCC1, DCP1B, HTATSF1, PRRG3, ASXL3, ATXN1L, CDC34, VPS11, UFSP2, UBA6, RAB22A, ACP1, SUN1, UGP2, NRDE2, PSMD14, C1orf21, TTC16, RHOB, GEMIN2, RPS6KA3, PALS1, HS1BP3, INPP5F, CPNE2, SNRK, SEC62, PLCG1, NHSL3, IQGAP1, C11orf24, CEP85, GLO1, KIAA1671, RNF111, PEX26, EMSY, BOK, BBS10, VSNL1, NSF, AURKA, PIK3C2A, ZFYVE1, CHD3, PGF, MORF4L2, FAM171A1, RMND1, SDCBP, P3H4, COX17, PGRMC1, NAV3, TPRKB, CTSZ, MEX3A, HMOX1, RTF2, CHST10, WSB1, RALGPS2, SLC35G2, BAMBI, ZCCHC8, TKT, APBB1IP, SRSF2, ARFGEF2, SGSH, DLG5, ICE1, NBL1, SMTNL2, IQCB1, AK4, WDR89, COX6C, EIF4A2, GABPB1, ZFHX4, MPPE1, RMND5A, CST3, PCNT, TGOLN2, BIVM, RPL7L1, SYF2, PLPP2, FUCA2, ZBTB6, SMARCD3, NEDD1, HSP90AA1, ADCY6, CHD4, NFIX, RAB5C, MTSS1, EXOSC10, RPS6, GOLGA2, PKNOX1, SNX3, CYLD, TMEM120A, RPL17, CCNE2, FGFR1OP2, PRMT9, AAGAB, GABBR2, TMEM9, ASAP1, MINDY3, KIF5C, DENND11, ZNF638, BFAR, TRA2B, RIPOR3, ZNF318, RIN3, PKHD1, LEMD3, TDRD12, CNST, PCDHGC5, CNPY3, NCOA7, SPSB4, HAT1, ATP6V1B2, RALGPS1, PBXIP1, BRCA1, ITPR1, TRPC3, SIN3B, NIPA2, ZBTB18, CAMTA1, FAN1, XRN2, DMTF1, FAT1, KDM5B, RAVER2, PARD3, LARGE1, DEGS1, STAR, KLHL15, EXOC3, SNX16, SLC67A2, PLAGL1, CSNK1D, UBTF, ANKRD49, CREG1, ZCCHC2, TERF2IP, LIMK2, ACOX1, CDC25A, UBE3A, F2R, MIB2, NKD1, NDOR1, LPXN, RELL1, WASHC5, DYSF, IFT81, SNX17, CCPG1, ERICH1, XRCC2, NRF1, RBKS, HMGCS2, CDKN2AIP, ASB6, NDNF, SOCS6, ANKH, SLC25A5, BRMS1L, CTBP1, P2RY6, B3GNT5, HM13, KLHL9, ADH1C, ARHGEF10, CERCAM, DENND2A, GDAP2, RPS6KC1, DNAJC3, DLC1, TMEM59, NMI, NDUFB5, PRNP, ARHGAP29, ABHD12, CMTR1, SEPTIN9, SLC30A9, NIT2, LATS2, FBN1, HACD2, NT5DC4, RNASEH2A, EVI5, CDYL2, CDC7, TAF1B, MAP3K13, NME1, MYCBP2, MAPRE1, PLEKHF2, GUCY1B1, ANKS3, CHRNA1, SLC25A30, VCPIP1, BLTP3B, FNIP2, MAPK1IP1L, HNRNPH3, NDUFA9, AP1S2, SLC41A3, CTSK, DYNLL2, ATP5PO, NCOA5, MYO19, ACKR3, SWT1, ETFDH, TAB1, PMS2, TMEM245, GABPB2, GAPVD1, SGMS2, SMAD5, STX12, RPS27L, CFAP97D1, CALM1, NET1, NRIP1, SLC26A2, PDK3, NOVA1, PRTFDC1, ARL6IP4, UBL3, RBBP5, IDH2, SPATA2, CIAO3, MLF1, RAB35, CUL3, GPBP1L1, HECTD1, MED7, GSTA2, EXO1, SERPINB6, SLC35B3, SREBF1, MON2, ERCC3, PHAX, KLF15, FAM89A, ZNF326, SLC66A2, MTCH1, OTUD6A, SHLD3, VDR, CCNL1, DPM2, CLDN12, PXDC1, SYT11, OSR1, WLS, SYNE2, THUMPD2, DYNC1LI1, CCDC47, ARIH1, MGA, NELFA, TMPO, UBE2A, SUGCT, STAU1, FHIP2A, AGPAT2, MIS18A, STMN1, NT5C1A, ZDBF2, ATG4B, RAF1, UCHL5, MSANTD2, CARNMT1, ABHD13, FBXO3, USPL1, IER3IP1, STK4, USP38, BAG2, KLF6, PPTC7, HTRA1, DIS3L, B4GALT4, EXT2, ASPM, DNA2, LIN52, TOPORS, OXR1, GABPA, ARRDC2, FOXN2, LYPLA1, EPHA5, ZBTB1, SDF2, RPS6KA1, EPHB2, GHDC, EPC1, IFNAR2, SIK2, AKR1B1, MTO1, VTA1, UBE2K, CDC42EP1, CDK8, TRAF5, ZNF143, ING1, GADD45G, WNT9A, PSMG4, ETV1, RIC1, LRP12, GATAD2A, TUT7, EPG5, RBM39, NLRC5, BCLAF1, ANKMY2, LRRK2, MSANTD4, ZNF292, ZFP92, MET, DESI2, PPP1R3B, FOXP2, THADA, EEF1D, HIKESHI, CDC42BPA, ACAA2, PDGFRL, NAPG, MRE11, SLC35E2B, WASHC3, FKBP8, MAD2L2, CLSTN3, DDX3X, MT4, ARFIP1, TNFRSF1B, IFT140, RHPN2, CKAP5, CBR3, PANK1, MTPN, SERF1A, MESD, TUBA1C, ASNSD1, APIP, ABCC1, FUBP3, PEX1, ZYG11A, CDC123, DNAJB2, UBE2E1, IFT57, SCAF11, SFRP4, INPP5K, SPG11, ALDH1A3, RTN1, MPHOSPH9, ARHGAP28, KRIT1, WDR20, TRRAP, SEC31A, PCNP, ATL2, DSTN, PDXDC1, SLC38A2, KLHL41, RPL38, MINDY1, SIPA1L1, RPAP1, TANC1, COX19, SLC25A6, DHCR7, RAB8A, BLTP1, CETP, NAGPA, SAYSD1, SNRPB2, RPS15, TMBIM6, FADD, ITPRID2, NIPA1, TUBGCP3, CDH5, MIB1, CTBP2, REC114, COL6A1, FRS2, FYTTD1, RWDD1, PTPN13, CHD9, SRSF5, COLEC12, ATP6V0A1, RTKN, SLC25A34, FAR1, GTF3C4, VSTM4, CHAF1B, MRPL22, PPP1R12B, CPNE1, YBX1, NPC2, CYB561D2, TDRD3, PARP12, SUCO, TIMM44, HNRNPA3, GALNT17, REEP3, PPM1A, KMT5B, CSRNP1, CAPRIN1, PAMR1, ZNF598, ERI1, USP32, SH3BGRL, TMEM106C, NMT2, CFAP43, WTAP, ZCCHC9, NDUFV3, CCDC174, MRPL54, PIGX, EXD2, CD248, NAA25, GPR146, SORBS1, AHCY, AS3MT, TASOR, ARFGAP1, REXO2, KMT2A, SS18, AKR1B10, THOC7, GATD1, AAR2, MANBAL, STAG2, YAE1, EMX2, VPS26A, ASB7, AR, CEP43, RMP64, CAMKK2, PACSIN2, ISCA1, FKBP15, PEBP1, VOPP1, PDCD2, GCNT7, VAMP3, COMMD7, MAML2, ARHGEF12, CAMK2B, AHCTF1, HIBCH, YDJC, UFL1, TRIM37, SLC25A13, SPINT1, CTSC, MANEA, MCUR1, HJURP, GNAS, PCNX4, NUP205, DYRK1A, EIF1AX, RAB18, OSMR, HPSE2, CCDC90B, CENPU, ANXA2, CDK11B, MAN1B1, CYBC1, SNX27, CDC23, FOXM1, GALNT3, SLCO3A1, SPPL2A, UHRF2, VMA21, GLIPR1L2, ATP2B1, ARMC10, ZNF280D, PNRC2, VPS39, SECISBP2L, BRCC3, MSN, JAK2, CDH13, PGS1, SERINC1, DERL3, AP2S1, PRKAR1B, RABGAP1, RBM12B, ZMYM2, MRPL28, ADAT1, MVB12B, PUS1, PITX1, MSH6, PTGR3, COG7, ZNF512B, MZT1, RAB11A, DSG4, SDF2L1, ADRA2B, FPGT, HECA, ACSL3, IFT54, TRIM59, RND3, HOXA2, ATG2B, SIKE1, PBRM1, MAP3K4, INTS2, TGIF1, GPAT3, ERBB2, PUS7, PEX16, ADPRH, PRIMPOL, MMADHC, CHCHD3, PRMT8, PPIA, ALMS1, SHISA2, OGA, ARHGEF18, ATP11B, DNAJC24, GTF2H1, TRUB1, ZNF148, CNGA4, B4GALT6, HEPH, MAPKBP1, CDC42EP3, UQCRB, GRK3, UBE4B, KNL1, TPST1, MORC2, LRPPRC, ANKRD28, ADAM23, MPP1, IL13RA1, BRAT1, ANXA6, YBEY, ATE1, PARN, PLEKHH2, CLCN6, HDAC2, ZNF217, CBLN2, UBIAD1, COG3, NCOR1, RNF19A, ISM1, THAP5, TBPL1, TRIB2, ASCC3, ZCCHC4, DYNLRB1, SKIC2, LCLAT1, RTTN, DCAF12L2, GARNL3, SLC7A5, BUB3, FRYL, CDS2, TSHZ1, CALHM2, GSTK1, RFTN2, ZMYM4, DCAF13, RGS2, MRPL13, QTRT2, IQCH, FBXO43, TSC22D4, PRRC1, GINS1, MCM4, RSF1, GPR156, CNKSR3, AHNAK2, SPDL1, GTPBP8, ELP1, MEI1, IQGAP3, ACTR2, POMGNT2, TAF5, EPS15, SLC39A11, CTTN, MAP7D3, CD276, WDR19, ATP5PF, CASP1, DHX36, NFIL3, PPIP5K1, CNNM1, DVL1, TMF1, VTI1B, SVIP, FEM1C, SCYL2, SLC35D1, BMF, BCL2L1, NPM1, VEZT, PNKD, PRUNE1, BIRC6, CRELD1, PCMTD1, USP16, TRIL, FOXRED1, JAGN1, NUDT2, ZNF367, C5orf24, SLC49A3, ST3GAL4, GPR176, POMK, BTF3L4, NADK, RHOG, MFSD11, GNS, CALHM5, FAM133B, RAB9A, RIMKLB, GSR, SLC35H1, TTC14, RARG, NOX3, HSPA4L, MYH9, MARK1, TMEM164, CEP192, FMNL3, SLC38A7, ADARB1, IL17RA, TBCEL, PEX2, XPA, PARP14, FBXL3, FAM135A, QTMAN, SBNO1, ATP5MJ, KNTC1, MFN2, TXN, RCOR3, EOLA1, FAABTP, ZGPAT, ARHGEF3, CDK17, PPP4R2, HNRNPAB, MKRN2, BAZ1B, SNAPC3, PLEKHG1, CYB561A3, ABHD2, LCOR, GPR161, PLA2G10, RRM2, BRF2, CALM2, SUGP2, B3GALNT1, XYLB, SAP30BP, RPS3A, PTEN, VANGL1, RNF114, CGRRF1, RAB5A, FAM199X, MT-ATP8, GALNT1, NXPE3, S100A10, DNAJB4, ANK2, MRPL15, FANCA, IRS4, TUBA3E, TSPAN12, AKAP17A, ERCC6, PAN3, AGK, CAMSAP2, STK35, NDRG3, SLC25A12, MCOLN1, ADGRA2, NOL10, THRAP3, SLK, COXFA4, MTMR8, GFER, MRC2, SPRY2, NUP107, PTPA, PLXDC2, CYB5R1, SH3BP4, ZFC3H1, EARS2, CCDC14, NMRK2, CHST6, CUL5, NT5C2, LAS1L, BBX, M6PR, RPL39L, RIPK1, FIGNL1, PBX1, ATP10D, REV1, MBNL2, NXT2, COL6A2, SRSF6, PLCL2, HS2ST1, HSD17B7, LEPROT, MTOR, TRAPPC13, VIRMA, KIDINS220, MCF2L2, NDST1, LTA4H, MTMR10, ZDHHC6, RBM43, AFAP1, SOCS1, RAD21, WDR48, SLC68A1, WRNIP1, RECQL, PIGM, TFB1M, ATXN7L1, LDLRAP1, SURF4, ATPAF1, SMAD3, NAPEPLD, HEATR6, LIPG, MAP2K5, ARSG, F2RL2, SHISAL1, RAB3IL1, POLR2G, QDPR, MRTFB, ACOX3, NFYC, KCTD21, CD99, GALNT7, MAGI3, MCM6, VPS29, ACAA1, SEC24B, KAT6A, CDON, USP10, NLRP1, COQ3, OTULINL, ARHGAP11B, ZNF302, PRDX1, YTHDF1, ADAM10, TPP2, TIMELESS, TJAP1, NAXD, BCCIP, INIP, VIM, SMAD1, VPS33A, SKI, ARPP19, SCCPDH, PPHLN1, DNMT1, PCF11, SUPT3H, WEE1, TMEM50B, UBE2I, NIPSNAP2, SLC35A1, CDK5RAP2, ZZEF1, TMEM129, LINGO1, HEATR3, ENPP3, HIVEP1, NR2C2AP, SCO1, CARMIL1, YES1, CDCA2, LETM1, TPRA1, RWDD3, ZBTB11, BABAM2, RRAGD, RHOQ, BCAP29, TLCD2, VPS8, KDM6A, TTLL5, PIN1, DOCK11, EXOC6, ASB5, REXO5, DYNC1I2, ZFY, PRPF4, ZDHHC17, CNOT6, SDC2, COL5A2, JTB, MAP3K14, R3HDM1, NR3C2, MORC4, NECAP1, FBXO21, STMP1, FBXW11, HNRNPDL, KIF18A, FBXO30, DTL, TPM4, SEC24A, ATP8B2, MPHOSPH10, CCNC, HS6ST2, VCAN, PLA2G6, HHLA2, RGMA, KIAA0232, EFCAB7, SHPRH, JAG1, PPP2R2D, ANO5, BLTP2, WDR44, ZNF276, SLC9A8, CDH2, TRANK1, ATP1B3, TSSC4, MTFR2, PMS1, CTNNB1, SACS, CDCA4, PUF60, RPUSD2, CDK2AP1, PIK3CA, DCLRE1C, CTBS, LNPEP, MLH3, NFATC3, JARID2, DDX1, NUP37, PLXNB2, MCEE, GLB1, HTR1B, INSIG2, HOXC9, MRPS27, HPRT1, CMTM7, GTF3C3, GGA3, ZBTB41, HOMER3, TNFRSF11A, GEN1, ZBED1, ANGEL1, FANCG, TSN, WDR25, PPP1R3C, CSNK2A1, RASA2, B3GALNT2, DIDO1, COG5, CD164, LACTB2, FASTKD2, PCGF3, VPS13D, PARVG, EEA1, DDX24, ORC5, TRAM1L1, ARL4A, TMX3, CNEP1R1, IRF2, MYO9B, CEP295, PHIP, HDAC3, RAB14, RBMX2, UNC45A, GARRE1, ZBTB35, KPNA3, ARPC5L, SP4, SNAI1, TRAPPC8, FAM174C, PMEPA1, F2RL1, FAM32A, KIF14, MFSD1, SPPL2C, WBP1, FARP1, PIAS2, S100A4, TACC3, CTSD, ACADL, PCNA, AP2M1, COL5A1, SLC48A1, CLCC1, TOR1AIP1, RPL22L1, GPATCH2, BMAL2, VIPAS39, HMGCS1, SLC25A46, MTMR6, FAM241A, ATP5F1C, RHBG, ARMC6, PLCD1, MFAP1, YJEFN3, PLEKHA6, BNIP3L, MAST3, SCPEP1, CSRP2, AGA, KICS2, BRCA2, MED18, SLIT3, NDUFA10, CLSPN, SPTAN1, AHR, MT3, WDSUB1, CCNE1, ACBD3, POFUT2, MRPS25, WDR6, TSPAN14, RASSF9, ANKRD29, ERBIN, TANGO2, LRIG3, VPS18, OTOS, SOS2, RPL37, SLC25A32, BCLAF3, JMJD1C, DBR1, PLEKHG4B, RRP36, PEPD, TBC1D14, SPART, PWWP3B, LRCH1, LGI2, USP25, RASA3, NAIF1, KYAT3, YPEL1, CDKN1B, TRAK2, IQGAP2, RAB27A, MYL12B, LIFR, MGST3, AP2A2, RCC1L, IGF2R, TRAPPC9, MTA1, KAT2A, DYNLL1, BRD10, NFS1, TCP11, OIT3, PDLIM5, SMARCD1, ARHGAP21, RBM10, CKAP2, C4orf33, WDR4, TMEM97, PDIA4, HPS3, ZMAT5, ELMOD2, IVD, ABCD3, AP1M1, PCNX1, BTD, RAB2A, LUC7L3, PITPNA, ARHGAP5, EEF1AKMT1, TMEM41A, FBXO7, NDUFB7, GRAMD2B, SIRT1, APBB2, NAP1L1, TMTC3, GET4, DOLPP1, PUM2, TAFAZZIN, ST6GALNAC4, CEP19, HMGCR, TRMT10C, TGFB1I1, GXYLT1, EPHB6, TBCK, ERG28, NKIRAS2, ANKIB1, SSR1, DBF4, BPGM, MDN1, MANBA, IGF2, TMOD3, LPAR6, FXYD6, GLB1L2, CYP2U1, DIPK2A, RBMXL1, CHCHD4, ARV1, SLC40A1, C1QTNF12, ACTA1, TAF3, ANKHD1, PLCD3, TMPRSS12, LY6E, COMMD4, JAM3, XPNPEP1, ZMYM3, HEATR5A, EOGT, PFN2, GCN1, GPC1, UBLCP1, CHMP4B, MLYCD, ALG11, GSDME, WBP1L, KLHL8, TMC3, PEDS1, AKT1, MGST1, ARHGDIB, CLCN3, ANAPC11, GPR162, RPA1, NFRKB, KLHL20, TBC1D12, TFDP1, FAM120B, GTF2I, YTHDC1, NKTR, PPME1, RPE, TXNDC9, MTRF1, ATL1, PRKAR1A, TMEM17, DSCC1, CAB39, CERK, KDM3A, DECR2, CREB1, PHRF1, TEKT1, FABP7, PPP3CB, SDC1, IDS, RABGEF1, AP3D1, INO80C, ZNF639, OSBPL8, AP5M1, CBX3, CASD1, INO80, RBX1, ZMIZ1, BIN1, NDUFAF8, ATXN3L, LZTS2, UBE2QL1, UBE4A, BLM, TPGS1, RAD51, CHD1L, LRRC52, MCM3AP, NOC3L, NIPBL, BEND5, ZDHHC8, NF1, ELOVL5, DCAF6, BCHE, POLD3, TRAF3IP3, FBXL5, TMEM170B, FBXO38, KIAA0930, BMPR1A, RASGEF1B, RAB7A, EXOC5, USP7, RFC1, CSTF1, VPS50, CDC27, PHTF1, CCDC88C, TBC1D5, CCDC6, ANP32A, APC, P2RX5, TERF2, STK25, RASGRP1, NINL, TANK, RPS6KA5, TGM2, LRR1, SCARB2, SPR, N4BP2, TTC38, HOXB2, MED25, CSTB, ANP32E, DHX35, SLC2A10, ZC3H11B, TMEM64, NUFIP1, NSD3, TMED5, TADA2B, RFX7, NEDD8, UBE3C, KIF21B, PDCL, RNF6, SLC25A36, ARL5A, RCBTB1, SUCLA2, FAM53A, DUSP3, NARF, C1GALT1, CHPF2, ADGRD1, PDZD11, WWC3, NOTUM, IPO9, UBA3, COL8A1, IP6K2, GNA13, RABGAP1L, ARMC8, PPIC, LSM14A, EIF6, RSPRY1, ZBTB34, RAB33B, LARS1, SERF2, KIF24, LRRC42, DDIAS, NAV2, FBXO39, CD151, CYP2R1, LCA5, UBXN4, EGLN1, TMEM43, PSMA3, PPP1R9B, ACSBG2, FAM8A1, C9orf85, PDP1, CYB5R5, PIGU, TUBE1, BPTF, ARPC4, LRIF1, INTS7, RPL21, RNF146, NCOA4, DDX47, MOB1B, CNOT9, YEATS4, GPBP1, VPS36, ACBD5, TBC1D8, TRIO, NIPSNAP1, AKR1A1, RRBP1, HAUS3, ABCB6, UFM1, EML1, C3orf18, TASP1, PACC1, CD47, KHDC4, NR2C1, TP53BP2, SLC41A2, COMMD6, CHAF1A, CINP, BBS7, OSBPL5, AZIN2, BUB1B, NCEH1, ZBTB5, ARHGAP17, SGTA, RBSN, CXXC5, TMEM26, UBAC2, TSC2, DNAJC1, ORC3, CDC50A, ADAMTSL3, TTC9, CDC5L, UPF2, CRNKL1, OSBPL9, PIGK, CHD2, AEBP2, NARS1, OSBPL7, AGTRAP, DRG2, SACK1H, USP34, KIF13A, NDUFAF1, MTM1, IL1R1, AP4B1, AVL9, AIRIM, GUSB, IDH1, SGK1, KDM4B, RNASEH1, SMIM11
